Source: Rummagene, which extracts columns of genes from supplementary tables. Genes are given as human symbols even where the study used another organism, and not in the table's order.

Genes (62): ABCA1, ABCB1, ABCG2, ACACA, ACE, ACLY, ACOX1, ADIPOQ, AGT, ALB, APOA1, APOA4, APOB, APOC3, APOE, APP, CAT, CAV1, CD44, CLU, CREB1, CYP19A1, CYP2B6, CYP2C9, CYP2E1, CYP3A4, CYP51A1, DGAT1, DGAT2, DHCR7, EGF, ESR1, F2, FABP1, FABP4, FADS1, FASN, FDFT1, HMGCR, HMGCS1, HNF4A, HSD3B1, IL4, KRAS, LCAT, LDLR, LEP, LIPC, LIPE, LSS, MAPK14, MAPK3, NR3C1, PON1, PPARA, PTGS2, SCARB1, SCD, SIRT1, SQLE, SREBF1, SREBF2
Column: ECAM2020-2421916.nxml--Target_name
Caption: as core targets for subsequent analysis (as shown in Figure 4). As displayed in **Table 1**  Detailed information of 63 core targetsALBSREBF1APOBAPOEPPARγMAPK3HMGCREGFLDLRFASNPPARAPTGS2SREBF2APPLEPABCA1SCDAPOA1CATADIPOQCYP3A4ESR1DGAT1CYP2B6APOC3ACACACREB1SIRT1MAPK14FABP1CAV1SQLEAGTCLULIPEFADS1LIPCCYP2E1IL4ACOX1HMGCS1ACLYCYP19A1CYP2C9SCARB1FDFT1DGAT2APOA4CD44CYP51A1HSD3B1DHCR7PON1LSSACEABCG2F2KRASLCATNR3C1FABP4ABCB1HNF4A

Paper: PMC7576344
